Paper: PMC6710832
Gene lists read by software from the paper's tables and supplementary files (Rummagene). Names were converted to human gene symbols, whatever the organism studied; row order is not kept.

Column: v1.xml-TABLE_4-Gene
Genes (5): HDAC1, HDAC2, HDAC3, HDAC4, HMOX1
